Source: Rummagene, which extracts columns of genes from supplementary tables. Genes are given as human symbols even where the study used another organism, and not in the table's order.

Genes (7): CYP2D6, CYP2C8, CYP2C19, CYP2C9, CYP2B6, CYP2A6, CYP1A2
Column: ftox-04-810478.nxml--Enzymes
Caption: 2 μM Midazolam for CYP1A2, CYP2A6, CYP2B6, CYP2C8, CYP2C9, CYP2C19, CYP2D6, and CYP3A4, respectively (**Table 1**)  CYP Enzymes, substrates, and metabolitesCYP1A2CYP2A6CYP2B6CYP2C8CYP2C9CYP2C19CYP2D6CYP3A2

Paper: PMC9208656
